Source: Rummagene, which extracts columns of genes from supplementary tables. Genes are given as human symbols even where the study used another organism, and not in the table's order.

Genes (8): RARA, DAPK1, UCHL1, BDNF, MAPK3, PTPN1, ROCK1, SIRT1
Column: NP2019-6856327.nxml--Target_site_s
Caption: miRNA-9, miRNA-212, miRNA-181c, and miRNA-132 [86, 87]. In summary, miRNAs can directly or indirectly (**Table 1**)  MicroRNAs (miRNAs) associated with tau phosphorylation in Alzheimer's diseaseITPKB, MeCP2, GSK-3β, and SIRT1BDNFUCHL1ROCK1Caveolin-1RARACdk5r1Bcl-w, DUSP6, PPP1CA, NMDA, and GSK-3βERK1IGF-1PTPN1DAPK1FynPTPαSIRT1

Paper: PMC6481020
